Paper: PMC11339252
Source: Rummagene, which extracts columns of genes from supplementary tables. Genes are given as human symbols even where the study used another organism, and not in the table's order.

Column: mmc1.docx-2-Unnamed_0
Genes (19): FAU HTR1E PSMD1 RPS13 RPS15 RPS16 RPS17 RPS18 RPS19 RPS20 RPS21 RPS23 RPS24 RPS25 RPS26 RPS27 RPS28 RPS29 RPS5
